Paper: PMC6454028
Source: Rummagene, which extracts columns of genes from supplementary tables. Genes are given as human symbols even where the study used another organism, and not in the table's order.

Column: Table_1.XLSX-2-Unnamed_16
Caption: post-exercise. Additional peptide data from each spot can be found in Supplementary Data File **S1**  Click here for additional data file
Genes (10): SERPINA1 SERPINA6 AHSG KRT2 ALB KNG1 KRT9 KRT1 SERPINA3 KRT10

Column: Table_1.XLSX-3-Unnamed_16
Caption: post-exercise. Additional peptide data from each spot can be found in Supplementary Data File **S1**  Click here for additional data file
Genes (10): KRT5 SERPINA6 SERPINA1 AHSG KNG1 KRT10 KRT9 KRT14 KRT2 KRT1

Column: Table_1.XLSX-4-Unnamed_16
Caption: post-exercise. Additional peptide data from each spot can be found in Supplementary Data File **S1**  Click here for additional data file
Genes (21): KRT17 KRT79 DCD ALB KRT5 KRT10 SERPINA7 KRT2 SERPINA3 KRT14 KNG1 DSG1 KRT77 AHSG KRT1 SERPINC1 AGT KRT16 SERPINA1 KRT9 SERPINA6

Column: Table_1.XLSX-6-Unnamed_17
Caption: post-exercise. Additional peptide data from each spot can be found in Supplementary Data File **S1**  Click here for additional data file
Genes (7): KRT16 AGT KRT6B SERPINA1 KRT9 KRT10 KRT1

Column: Table_1.XLSX-7-Unnamed_16
Caption: post-exercise. Additional peptide data from each spot can be found in Supplementary Data File **S1**  Click here for additional data file
Genes (8): KRT2 KRT10 KRT1 FETUB KRT5 GC SERPINA1 KRT9

Column: Table_1.XLSX-8-Unnamed_16
Caption: post-exercise. Additional peptide data from each spot can be found in Supplementary Data File **S1**  Click here for additional data file
Genes (6): KRT2 SERPINC1 ALB KRT10 KRT5 KRT1

Column: Table_1.XLSX-9-Unnamed_16
Caption: post-exercise. Additional peptide data from each spot can be found in Supplementary Data File **S1**  Click here for additional data file
Genes (8): KRT10 KRT9 ALB C3 HRG KRT2 KRT1 TF

Column: Table_1.XLSX-10-Unnamed_16
Caption: post-exercise. Additional peptide data from each spot can be found in Supplementary Data File **S1**  Click here for additional data file
Genes (8): ALB KRT2 KRT9 KRT10 KRT5 CLU KRT1 KRT16

Column: Table_1.XLSX-11-Unnamed_16
Caption: post-exercise. Additional peptide data from each spot can be found in Supplementary Data File **S1**  Click here for additional data file
Genes (6): KRT9 KRT5 KRT2 CLU KRT10 KRT1

Column: Table_1.XLSX-13-Unnamed_17; Table_1.XLSX-14-Unnamed_17
Caption: post-exercise. Additional peptide data from each spot can be found in Supplementary Data File **S1**  Click here for additional data file
Genes (6): KRT2 KRT1 KRT10 KRT9 APOE KRT5

Column: Table_1.XLSX-15-Unnamed_17
Caption: post-exercise. Additional peptide data from each spot can be found in Supplementary Data File **S1**  Click here for additional data file
Genes (9): APOE KRT9 ALB KRT5 KRT10 KRT1 KRT2 KRT6A KRT14

Column: Table_1.XLSX-17-Unnamed_17
Caption: post-exercise. Additional peptide data from each spot can be found in Supplementary Data File **S1**  Click here for additional data file
Genes (6): KRT9 KRT10 KRT14 KRT5 KRT1 KRT2

Column: Table_1.XLSX-18-Unnamed_16
Caption: post-exercise. Additional peptide data from each spot can be found in Supplementary Data File **S1**  Click here for additional data file
Genes (5): KRT1 RBP4 KRT10 APOA1 KRT9

Column: fphys-10-00362.nxml--Gene
Caption: (i.e., ≥5%) and number of unique peptides (i.e., ≥2) were accepted as identified proteoforms (**Table 1**)  Ratios of spot volumes for 5 min and 1 h post-HIIE when compared to pre-exercise and the proteins identified within those spots by LC-MS/MSERPINA3AHSGSERPINA1KNG1SPERINC1GNIGHA1IGHV3OR16-9TFIGHMHRGCLUAPOEJCHAINAPOA1IGKCIGLC2IGKV3-15IGLL5IGKV3-20
Genes (11): TF KNG1 SERPINA3 CLU APOA1 APOE SERPINA1 HRG JCHAIN AHSG IGLL5
